Paper: PMC6084086
Gene lists read by software from the paper's tables and supplementary files (Rummagene). Names were converted to human gene symbols, whatever the organism studied; row order is not kept.

Column: clep-10-931.nxml--Gene_ID
Caption: description of potential carcinogenic effects in BC of the ten top significant genes showed (**Table 2**)  Top 10 single genes ranked according to q-value with logFC and their role in BCCNOT8ZRANB2TFRCCD47PSORS1C1EML4FKBPLHACL1PPP1R2LPIN1
Genes (10): EML4 ZRANB2 TFRC LPIN1 FKBPL PSORS1C1 CD47 PPP1R2 CNOT8 HACL1
